Paper: PMC8252845 (part 21 of 57)
Gene lists read by software from the paper's tables and supplementary files (Rummagene). Names were converted to human gene symbols, whatever the organism studied; row order is not kept.

Column: mmc5.xlsx-TotalGO-Unnamed_113
Caption: Multimedia component 5
Genes (484): ARHGEF2, TRAK1, FGF7, IRS2, LGALS9, PPARGC1A, IGFBP2, BTG2, EZH2, STK4, SET, HTR2C, GLI3, GATA6, PTPN2, COPS5, APOE, DICER1, HSPA8, BCL9, MMP9, DAXX, FGFR1, KDM6B, RAB12, PDGFRA, RAC1, GDNF, SRCIN1, PTK2, BTK, MAP2K1, POSTN, VDAC1, MSC, ATG5, WEE1, SDC4, EED, PRKG1, ITPR1, HOXA10, MYLK, HES1, STIM1, MECOM, TP63, PAX6, AHR, PPP2R1B, ROCK1, SRR, RAB14, BCL2L2, SMAD4, NOTCH3, TCF21, CCNE1, TAF9B, PROP1, RAB11FIP2, MASTL, RPTOR, MAPK7, ACVR1B, ZIC3, BRCA2, IRS1, ALDH5A1, IL13, PEA15, RHOC, ACSL4, CTCF, RASSF2, ZBTB4, AKT2, AXIN2, PDGFC, PHLPP1, NOS3, RNASEL, ARID1A, HDAC6, AR, NOTCH1, RAB24, ARID2, FOXM1, POLD1, BIRC5, CASP8AP2, JAK2, VCAN, ULK1, DUSP1, MMP1, CYP8B1, CUL5, HMGB2, DHX40, RELA, RAB1A, BDNF, SNAP25, SMAD7, HMGB1, LDHA, TAF5L, PIK3CD, MEF2D, ZNF217, RAP2A, RDX, KCNH2, BECN1, GRSF1, CTBP1, BMPR1A, PAK1, MEF2A, NFKBIB, CYBB, ATG4A, KLF2, DNMT3B, HRAS, PKN2, MMP7, BBC3, PADI2, E2F1, SEL1L, PRDX1, REL, PKIA, TNK2, NR4A3, SPHK1, GCM1, ADAM12, CHD4, SNCA, NCSTN, PSME3, EEF2K, FKBP1B, ERCC2, ST3GAL1, DERL1, SMAD2, NODAL, PALS1, ATXN1, YBX1, CCNA2, ANK3, PDLIM5, PSMD9, CCNB1, BCL10, RRAS, CISH, IFNAR1, CASP7, PKP4, HUWE1, RAF1, VEGFC, SMO, PIK3CG, FOXP1, MUC1, RPL11, TLR3, FGG, DEFB1, MDM2, IFNB1, CDH2, LGR4, DUSP10, RORA, AKT1, TREM2, CPEB4, HMGA2, XRCC5, PTGER4, VEGFA, CDC7, TGFBR2, PTPRF, SERPINI1, CDK1, HSF2, FASN, UBE2A, MMP14, CDK8, TCF4, ERBB2, MYADM, CDK4, DRD1, INHBB, TGFBR1, FGB, TSPAN14, RAPGEF2, IL6, FBXO11, E2F5, NRP2, HSPA4, PIK3CA, CDKN1A, VPS4B, FGF8, RET, BMP6, E2F2, PXDN, CD44, ZFPM2, ITGB1, TP53, ATG16L1, PDGFA, PLK1, UBE2C, MICA, ICAM1, TAB3, L1CAM, MYO1D, KRAS, IL1B, SHC1, PLS1, FOXQ1, PIAS1, THBS1, ELF4, PIK3R1, VAMP2, TYMS, E2F3, TCF3, SKP2, ERBB4, BMP7, SMAD1, GPD1, IL33R, TNFSF12, ARL6IP5, RB1, CAPNS1, INPP5F, GSK3B, ATG7, SFRP2, FXN, PRKACB, CD24, PTCH1, MALT1, SOCS2, PTPRO, SREBF1, SLC6A3, MEF2C, ETS1, HDAC1, PTPN1, BCL2L10, CASP3, IGF1, SOCS4, SRSF1, CBX4, SETDB1, EGFR, EP300, CARM1, NF1, NKX3-1, FOXO3, CENPF, SLC6A4, MAPK3, NEDD4L, NLRC5, CXCL5, BMF, RNF2, PPARG, JUNB, AGTR1, RAB27A, IFT88, APC, ZFYVE9, TAB2, NR1I2, ANXA2, CSF1R, PITX1, STAT5B, POU5F1, IL17A, TGFB2, MSH2, SYNCRIP, TWIST1, MYCBP, IRF7, KCMF1, USP13, NSD3, RAB10, SIX2, RBBP8, FLOT2, MXD1, NR1H4, TBPL1, STAT1, FOXG1, CAMK2G, FADD, EHD2, PPARA, MORC3, TERT, CLU, FOSL1, MYC, SNAI2, SOD1, HDAC2, DNMT1, KIF23, MAPK14, ABL1, ANG, ERBB3, CXCL10, TCF7L1, RAN, CCN1, HIF1AN, H2AX, PROX1, PTPN11, BCL6, PSAP, LEFTY1, OSBPL6, ECM1, NOX4, SLC7A6, HNF4A, SUZ12, RBL2, RPS6KA4, MGMT, PRKDC, ADCY9, TRAF2, IRAK1, PLAUR, SYK, HSPA1B, CCR6, REST, RXRA, MAPK8, RAD23B, DNMT3A, SLC26A3, TMEM64, ROS1, ESR1, GOLT1A, SRF, HDAC9, ADAR, LLGL1, ANXA1, COL4A2, RUNX1, JUN, SOCS1, DLC1, NCOR1, CBLB, PTGS2, TFRC, GREM1, SPARC, NEDD9, UHRF1, DNM1L, PIK3R3, MSH3, PRMT5, IL10, FUT8, AURKB, STAT3, COXFA4, INPP5A, PAX8, SLC1A2, RBBP4, JAK1, TNF, AMFR, FZD3, CBL, ATF6, PURA, CALCR, PTEN, IMPDH1, INPP5D, ALK, MMP24, EPAS1, BRCA1, PTPRD, PSMG1, ATM, AXL, FZD7, NCOA3, PRKCD, NPNT, WWP1, SEC24D, KIT, ATG9A, MLH1, USP14, KLF11, TRPS1, FGF2, DOCK1, ATF3, FCGR2B, PRKAA1, FLI1, TNFRSF10B, HOXA1, ARIH2, FOXO1, NR2E1, PODXL, BACH1, RCOR1, DAB2, PATZ1, PRKCE, ITCH, TET3, SNX6, SNAI3, CCR1, ECHS1, BAP1, COL3A1, RHEB, LRP1, CYP7B1, MAP3K5, NTF3, NTRK3, SOX4, RAB23, DDIT4, RHOB, LIF

Column: mmc5.xlsx-TotalGO-Unnamed_114
Caption: Multimedia component 5
Genes (449): CHD4, ID2, XRCC5, ACKR3, ACTG1, GMNN, KDM5B, RHEB, TERT, KIF23, POU4F2, CD40, RAB27A, CCNE1, CLU, MTDH, ZAP70, SIRT2, HIF1A, SPRED2, PPARGC1A, AGTR1, IL13, FZD5, PSME3, RB1, SPRY1, MAFB, YWHAZ, ARL5A, MAP3K8, PRKACB, IQGAP1, SPRY3, SH3GL2, DICER1, JAK3, IL4, FGF11, PCK1, RAF1, SMAD7, TNFSF11, ALCAM, TUSC2, MEF2A, KIT, SOCS6, KPNA4, FGA, FOXO3, NOTCH2, MEF2D, NCAN, CERS2, PTPN11, PKD1, ILK, AKT2, BMP2, S1PR1, AURKB, SRC, SDC4, RAD23B, SDC1, SYK, TNFAIP3, EXOSC2, LOXL2, CLOCK, CDKN1C, MTOR, IRAK1, HIVEP2, FOXO1, ATF4, TRIM32, PTHLH, SLC7A5, BMF, CCN2, TSG101, PDCD4, CCND2, S100A8, MAP2K1, PALD1, INPP5A, NRP2, NR3C2, SMAD3, VAMP2, TLR2, PURA, PIK3R3, AMFR, PAX8, LGALS9, STK11, MCL1, TGFB3, ADCY9, MXD1, ADAR, PIK3CB, FOSL1, MITF, PATZ1, ATM, PTX3, KLF15, LAMC1, STOML2, PCGF2, PDGFB, YWHAG, SAP30L, MDM2, YBX1, BMPR1A, SYT1, SNAP25, RIN2, ESR1, HMGB1, MTPN, MAPK7, FOXQ1, PIKFYVE, FOXN3, PTEN, IKBKB, HDAC1, RDH10, RTN4, RAB11FIP2, PAK1, IRF9, SPHK1, JUNB, PROX1, SMAD2, LEF1, SOCS3, PKD2, CTBP1, NPC1, MICA, PRKDC, ACTR2, RPS7, ASF1B, ATG7, STAT6, CCNT2, KDM6B, TAF5L, CEMIP, PRKCB, TGFB2, NTF3, CBR4, FOXP3, MYADM, NPAT, CCN1, ADAMTS9, SHC1, NRF1, CYP2J2, TRAF2, EEF2K, PTGS2, HNRNPU, EIF2S1, ANK2, NABP1, PDE4B, CD44, JAK2, FASTK, YY1, PTPN1, TOPORS, WEE1, NR4A2, MMP1, NLK, CDKN1A, DERL1, FGFR2, IRS2, PRKCH, HNRNPD, ANG, CTNNB1, KLF4, MMP3, ABL1, ULK1, IL12A, BAX, WNT4, MUC1, PROS1, FGFR3, BTRC, VIM, GLI3, BMAL1, TMEM64, MARCKS, MMP16, NRAS, AKT1, DAPK3, IL6R, LGR4, NBN, IGF1, MECOM, BECN1, HMGB2, CSNK1A1, NTRK3, VLDLR, MYB, PIM1, NEFL, EZH2, CTCF, CDH5, NCAM1, EHD2, CHUK, ANK3, ERCC2, AMOT, REL, EPHA5, DOCK1, NCKAP1, CUL2, CAPNS1, MAPK3, IL6, WNT1, KAT2B, ACSL4, GSTP1, TNF, EMP3, IFNAR1, PDGFA, POR, GCFC2, SLC6A3, TICAM2, CAMK2G, GNG13, ERBB2, CDK4, BCL2L1, PIK3R1, MED13, HRAS, IL11, BNIP2, IL17A, EGFR, RPTOR, PIK3CD, TP53, TACSTD2, PPM1K, FBN1, CPEB4, FZD6, CASR, E2F1, FOXF2, STC2, CASP3, MAPK9, UBE2C, OSTF1, SGPL1, TYMS, SPIN1, COX18, NR1H4, NFIB, RASA1, RRAS2, BID, RRAS, CHEK1, PLK1, ANXA1, CDC14A, TICAM1, HDAC2, OXTR, IL1B, ACTB, RHOA, EIF4G1, BMP7, IDH1, TGFBR1, WWP1, ROBO1, FGFR1, CCNF, RDX, TP63, SAMHD1, WNT3A, LIMK1, DAB2, CDH1, SOX2, FGF7, CYLD, RHOB, MFN2, DLL4, HTR2C, WNK1, FOXO4, VEGFA, PEA15, RNASEL, PTPRF, TCF3, CXCR4, DGUOK, GATA3, RAC1, SPP1, FOXP1, NOS3, GNAI2, ERBB4, EED, PTK2, ADAM10, VEGFC, TRAF3, STK4, KLF6, ITPR1, MGMT, KLB, MYLK, IL18, BACH1, MAP2K3, TERF1, BDNF, SPRED1, CDKN2A, PRDM1, TAP1, NOD2, HOXD8, PPP1CC, TNFRSF10B, ATXN1, DUSP10, FGF2, CYBB, SETDB1, ADAM9, GSK3B, TLR4, GRB2, HES1, CDK3, MYC, EIF4A2, HMGCR, EGR2, INPP5J, CDH2, ITGB3, PAK2, ID1, ERN1, MALT1, METTL3, SREBF1, XIAP, HTR1B, SFRP2, IGFBP5, JUND, ZFPM2, KLF2, ABCC2, HDAC4, RASGRP1, COMMD1, PRKCZ, ARID3A, ZFYVE9, LHCGR, NOX4, PTPN2, CAMK2D, DNMT3A, SP1, IRS1, THBS1, CEBPB, MAP4K4, RAB13, NMI, APP, ING5, IRF1, BCL2L11, PPARG, SRF, SMO, GALNT7, BRCA2, SNCA, NCOA1, CAV1, ATR, TBXT, PIK3CG, DMD, TRPS1, RAN, FOXA1, REST, SOX6, IGF1R, EPHA2, FBXW7, NOVA1, FLOT2, ATF6, SMC1A, ADRB1, TFPI

Column: mmc5.xlsx-TotalGO-Unnamed_115
Caption: Multimedia component 5
Genes (466): NDST1, ADRB1, TSG101, SMAD1, MSH2, ARL6IP5, SPIN1, PRKCD, BDNF, KIT, NFIB, ACKR3, BECN1, ZEB1, SLC6A3, PPP1R10, HMGB1, RB1, AURKB, CACNA1C, PIAS1, AR, NFIA, CPEB1, IGF1, ZFP42, MYB, HOXA9, TAF9B, PDGFB, GLI3, YY1, BRAP, PDGFRB, INHBB, SMC1A, PRKACB, CAV1, IKBKB, MYLK, NET1, RTN4, TRIM24, ANAPC1, EGFR, CDK2AP1, RUNX2, ACVR1, RAD52, RORA, SOX9, LGALS9, COL3A1, ANLN, FKBP1B, HECW2, RAB11FIP2, NLRC5, CTBP1, SOX6, APOB, PRKAR1A, PAX6, TJP1, S100B, RGS2, SMAD3, IL12RB2, HDAC6, TGFA, BMPR2, PRKDC, EPAS1, MAPK3, YOD1, AKT1, CKB, LIF, SOCS6, MAP3K8, HDAC4, KRAS, APP, CXCL10, E2F3, MET, PLK1, RHO, EP300, POU5F1, IRF2, CIT, RAN, GRM7, JMY, ZIC3, TRAF6, SIRT2, MEF2C, SPP1, SPHK1, BTG2, DMD, GRB2, CDKN2B, ARIH2, OLR1, RHEB, ADAM10, JUND, CDKN2C, AMOT, PATZ1, AGO1, HIF1A, EPHA5, ERN1, CYC1, CNR1, FLOT1, MAP2K3, RAB5A, NR5A2, SKP2, PDGFC, SRC, PDLIM5, RPL11, CEBPB, HMGCR, PGR, IL1B, CCN2, MTA2, GPD1L, STAT3, PAK4, KLF2, CPEB2, BCL2, EGF, LPL, TSPAN14, NPC1, BMPR1A, PLXNB1, RBBP8, MEF2A, ACVR1C, TUSC2, MAP3K7, TYMS, CDC42, XRCC5, ATG5, ERBB2, ELF5, HDAC8, ARF4, CASR, DLL1, PPARGC1A, CCNL1, SLC1A1, TERT, WT1, CDC7, SMURF1, TLR7, TOPORS, WNT4, IGF2, PPP2R2A, IL6R, RUNX3, PKN2, SPRED1, RCOR1, PTEN, PROP1, IQGAP1, PTGS2, PIM1, NUMB, TICAM2, DRD1, MDM2, PRMT5, PCBP1, S100A9, IL18, RAC1, E2F6, MAPK8, FGFR1, CYP2U1, SOD3, ILF2, FASTK, ILK, MEIS1, CDKN2A, EIF4G1, KLK6, FBXO11, CREB1, ATG7, VAC14, NKD1, NR2E1, FZD3, FADD, CCDC88A, MSH6, TOMM20, TP53, TP63, MBD2, NR0B1, NOS3, RHOA, TSHZ3, TERF1, HAS2, ARID1A, MAOA, FBXO31, SREBF1, CDC40, FOXA1, NRP2, WWP1, MECP2, TRPS1, CASP3, NASP, UBE2N, TICAM1, POLD1, CBLB, LEF1, AKT2, FGF2, ERBIN, PRKCZ, IRF1, PDCD4, CXCL5, FGG, CYLD, SET, RPTOR, EIF2S1, ROCK1, IL10, SDCBP, SETDB1, ZEB2, MCL1, CBL, ABCG2, TLR4, IL12A, JARID2, EPHA2, ATG4D, CXCL8, TPM1, HOXC13, CBX4, PKNOX1, PPARA, ABL1, ANO1, HNRNPD, FRZB, PROX1, ARL2, ATR, KDM2B, PRKG1, MFAP4, DAPK1, PRDX1, HMGB2, DCUN1D2, MAP3K9, CLU, HTR2C, MEF2D, RUNX1, ARNT, CASP8, EMP3, PRKCH, CYP2C8, RAB27A, DOCK7, PRKCE, POSTN, CD44, PIM3, NOD2, STK4, LRP1, PRKCB, APC, INPP5J, PPM1D, ATM, NEFL, SNCA, ITGB3, PICALM, CDK2, ILF3, TFRC, TRIM32, PBX3, CREG1, KCNN4, LOX, TREM2, BMP2, MSH3, BRCA1, TRAF2, YBX1, LOXL4, DUSP1, FBN1, S1PR1, YAP1, FASLG, ARHGEF2, HOXA10, SIAH1, NKIRAS2, SHC1, HMGA1, MATR3, BRCA2, BNIP3, DOCK5, TGFBR2, TBXT, TDG, ITGA5, PTPN2, IL13, THRB, DAB2, PITX1, SDC4, TNFAIP3, SLC33A1, IGF1R, RICTOR, DVL1, FOXP3, ADCY6, MASTL, ELOVL1, EIF2S3, WNT10A, FOXO3, CHUK, SOX2, FGF8, CAB39, ARHGAP5, IFI27, TET1, ABCB11, GREM1, NTRK3, NOTCH3, FBXW7, BUB1, KLF4, THBS1, KIDINS220, ANGPTL4, CCNT2, PAK2, TP53INP1, APOA5, CDKN1A, NTRK2, RAB1B, NFATC3, SLC16A1, MCM2, SETD2, FLOT2, PTPN14, CARM1, HSPA8, SNAI2, PTCH1, IKBKE, SMAD2, CDK1, ERBB4, JAG1, PIK3R1, MITF, HSF2, KIF23, JAK3, TNFSF12, BCL2L1, CPEB3, BCL11A, HNRNPU, NOX4, NBN, SUZ12, ICOSLG, GPS1, GATA3, EED, POU4F2, LRP6, ALK, IL33R, ITGB1, NODAL, SIVA1, EEF2K, QKI, ACTB, MYLIP, SAP30L, GCM1, SOD1, MEN1, IGF2BP1, TRAF7, CUL5, PCNA, COL4A1, TNK2, PRP4K, ARID4B, SLC39A8, DYRK2, BTRC, AXIN2, MMP9, SRCIN1, PTK2, RELA, PTK2B, TNF, SUFU, AGTR1, IL11, GSK3B, RXRA, FOSL1, TAF5L, COL5A3, NR3C1, LGR4, TCL1A

Column: mmc5.xlsx-TotalGO-Unnamed_116
Caption: Multimedia component 5
Genes (451): CXCL12, SAMHD1, SAPCD2, TCF7, GLI3, AGTR1, PCDH9, MAP3K7, NOTCH3, TICAM2, ERBB4, MAP2K1, FAF1, CASP8, STAT6, CDKN2B, CDKN1C, HIPK3, KREMEN2, SP1, BASP1, GSTP1, DRD1, ID1, IGF1, DDAH1, METTL3, HMGA1, SEMA4D, RET, YY1, MAP4K4, IRF2, MASTL, SEL1L, EYA1, TERF1, SLC1A1, BMPR1B, BCL6, ITGB1, FADD, FOSL1, NEDD4L, IRF7, PAK2, EP300, ESR1, ING5, PRDX6, NTRK2, ABCA1, TNFRSF12A, INHBB, PIK3R3, CCNT2, RAPGEF2, KIT, IRS1, TBK1, PIM1, CDKN2A, AHR, BTRC, VCAN, PRKCE, BRCA2, MEIS1, CYLD, NCOR2, ADCY6, MTDH, GRB2, LRP6, HMGB2, LTF, CDH2, SLC6A4, FOXF2, UBE2A, RB1, PROP1, BCL2L1, PTP4A1, LPL, TLR2, GNA13, PCBP2, PLK1, STAT3, DUSP10, SRF, FAS, ITGB3, PPP2R1B, MEF2D, HRAS, LEF1, IL6R, AGO4, FZD3, NR0B1, CYP11B2, PKP4, ERN1, NOX4, BMPR1A, EZH2, IDH1, AKT3, HTR1B, ELF5, CTNNB1, VDAC1, ACTB, HAS2, ANK2, LEFTY1, TP53, UBE2N, TRIM24, RBAK, NCOA3, CD226, CLDN1, ARL6IP5, IRS2, IGF2, FCGR2B, LATS2, ETS2, CD40, RAB1B, COMMD1, SOX9, NPTX1, TRAF6, RORA, IRAK1, MYB, MITF, CAV1, REPIN1, FGB, KDM3A, ZEB2, MECP2, FOXO4, SPARC, RRAS2, FMR1, VAMP2, RPL11, SGPL1, TRPS1, PTPN11, HIF1AN, LGR4, COL10A1, RICTOR, ANXA1, LIF, EPAS1, SLC7A6, MMP9, TNFRSF10B, NTRK3, ANXA2, PRKAA1, PRKACB, THBS1, SYT1, CAB39, ZNF513, LZTS1, PRDM1, NAA10, TNFSF10, BID, PTPN1, XPA, ITGA5, AR, ERCC8, NF1, ADRB1, PICALM, VEGFA, MRE11, GNAI3, PTK2B, IGF2BP3, FLI1, ACLY, CDK4, FOS, AXL, CCNB1, PKD1, BTK, PRKD1, TGFB2, SLITRK1, VLDLR, BCL9, IL6, DOCK4, IGFBP3, CRIM1, DAXX, FGG, FGFRL1, CXCL2, G6PC1, SELE, SAP30L, INPP5F, KAT2B, PRKDC, CTBP1, HADHB, TCF3, VPS4B, TRAF4, CCNT1, FGFR1, SHC1, PIAS1, CCND3, TGFBR1, HPGD, ZFP36, RAC1, PRKCD, MYH2, MAPK3, THRB, ACVR1, TBPL1, ARID4B, MAP2K3, PLAG1, RPS7, PROS1, EGFR, PA2G4, HIPK1, UBR5, TGM2, MET, PATZ1, HIF1A, AURKB, SPHK1, EPHA2, HAL, CEBPB, PIM3, EDN1, SNAP25, REV1, SOD1, CCNF, GNG13, PPM1D, MYLIP, CD44, NOD2, POU2F1, TRIM32, PITX1, EIF4G1, DND1, NR1H3, ABL1, MYO1D, SPP1, EGF, HNRNPU, EGLN3, RAB27A, IL13, CDK6, LIMK1, RCOR1, STAT1, CCL5, TET1, PPARG, PURA, GSK3B, HMGB1, SFRP2, PRDX3, SIRPA, WNT7A, BRCA1, MAP3K14, STAT5B, PTPRO, BTG2, CPEB2, PCK1, NRP2, CYP2C19, BECN1, MEF2C, RHEB, FOXP1, AGPAT2, PADI2, LDHA, CERS2, KLF2, WNK1, TYMS, LLGL1, EEF2K, TGFBR2, EIF4A1, DNMT3B, CAMK2D, CXCR2, FZD5, GJA1, CENPF, SRGAP1, RAF1, ATG4D, RNF2, FURIN, TRAF2, IL18, PDLIM7, DAB2, CCNA2, PTK2, BBC3, NFATC3, NCOR1, BMF, MAP3K10, AMFR, SETDB1, GAS1, ID2, MAPK7, S1PR1, SYK, CD151, BCL2, RHOA, SMO, PSAP, DUSP2, CD274, MYC, CHEK1, TNIP2, BGLAP, LAMP1, RAB13, SLC6A3, SMAD4, SRC, IQGAP1, KLF15, CDK2, PDGFRA, RABEP1, NMI, ERBB2, STK4, PDGFRB, NKD1, BRPF3, FOXO3, PTGS2, NOTCH1, TCF7L1, IGFBP2, SREBF1, TRAK1, APOE, JUN, FLOT1, MAP3K12, TAB3, CXCL10, ARID3A, ENG, TGFA, ADAM10, ANG, SOX4, CASR, ARIH2, BNIP3L, DLL4, TPM1, SPRY2, EED, MECOM, LRP1, AKT1, PPARGC1A, FBN1, SUZ12, ABL2, SLC22A7, PAX8, IL10, NR4A3, JAZF1, CBLB, POU4F2, ASF1B, SLC6A6, HSPA1B, DLL1, FGF8, CUL5, SLC11A2, NR2E1, PHC2, EIF3J, CALCR, RASGRP1, HTR2C, SOCS1, RFX6, PTPN14, GATA3, REST, WNT10A, UGT2B15, TFPI, RBL1, CCNE1, CCNA1, MSH2, MCL1, SOX2, ETS1, RAB11FIP2, IFNGR1, ESRRA, KLF11, NKX3-1, HSPA8, FOXQ1

Column: mmc5.xlsx-TotalGO-Unnamed_117
Caption: Multimedia component 5
Genes (467): CXCR2, TJP1, FMR1, RUNX2, RASGRP1, SETD2, NET1, MXD1, ADCY9, YAP1, SYT1, TP53, NFIA, PDIA3, KCNH1, PTTG1, ALK, CCNT1, BID, DYRK2, HTR2C, NUMB, LIF, PIM1, POU4F2, PTGER4, TSPYL2, MAP4K3, SEMA4D, SIRT7, AGTR1, HAS2, PRKAA1, MAFB, VIM, TBK1, GREM1, TOPORS, PGR, CXCR4, MEIS1, RAB27A, SMAD7, PTK2, PRKCD, NOTCH1, SLC6A4, ACTG1, TRAF4, UBE2N, SRF, BECN1, FOXA1, SRR, REST, TSG101, CAPNS1, EIF3J, ABCB11, TACC3, ABL1, PRKCE, THBS1, NR4A3, AGPAT2, FGF2, SRSF1, HIF1AN, RET, RHOA, DPYD, FLOT1, ITGB1, BNIP3, SMAD3, NR1H4, VEGFA, PIK3CG, HELLS, KDM2B, RARB, SPP1, CCNE2, CARD11, TIMP2, HLA-G, ARID4B, TAF10, IL18, TERT, PDGFB, MSH6, CTNNB1, IRS2, EIF3A, SOD1, DLL1, FADD, GALNT7, SDHD, RAB13, FKBP1B, TCF21, COL1A2, CUL2, L1CAM, SNAI1, CDK3, KLF11, ANLN, CAMK2G, MTOR, GNAI2, TP53BP2, SMARCC1, EHD2, EIF2S1, MSC, CASP3, EIF4E, PPARA, TRIM32, ATAD2, APP, FGFR1, ICOSLG, PDGFA, BMPR1A, NR1H3, PTGS2, MAP3K5, AURKB, TDG, MAPK7, NOTCH2, FCGR2B, AMOT, TRAF7, SEL1L, EPHA2, POMC, PCNA, SDCBP, PICALM, CARM1, IL32, IL6R, MYCN, UBQLN1, CPEB4, EDN1, INPP5D, STMN1, MMP14, ANGPTL1, FZD5, ANG, MAOA, ACSL1, UPF2, PRMT5, MECOM, VDAC1, MEF2C, DAPK1, AHR, DPYSL2, PDGFRA, TGFBR1, STK11, TBXT, MAPK3, BRCA1, FOXO3, EZH2, TFPI, IGF2BP3, HIPK3, PDCD10, SPRED1, TERF1, FGB, CCNA2, TGFBR2, POU2F1, KDR, DACT3, FAS, CDH1, MAPK9, FAF1, SRC, MAP3K12, CXCL12, BMPR1B, SLC1A2, CTCF, ULK1, NEFL, NMI, BMP6, BTG3, GIT1, WNT1, PPP2R5E, TP63, AGO4, MSH3, JAK3, NR3C1, MED13, BAG1, DNM1L, HSPA1B, SNCA, DLL4, SLC6A3, KDM5B, JAK2, DKK2, SLC11A2, IL13, CD40, PEBP1, APOB, PIK3R1, MAP3K7, PPM1K, ESRRA, RAB10, JUN, CERS2, FOXO1, CSF1, SKI, RASA1, DHFR, ANK3, CD44, FUT4, KLF4, SPRY1, TRADD, CCR6, ESR1, RAB24, IL17RB, APAF1, RAP1B, UHRF1, MLH1, VHL, ERCC2, GRB10, CDC42, JUNB, MCM2, MAP3K9, H2AX, BIRC5, SMO, LATS2, FZD6, RAB1A, HSPA8, ADAM9, ATXN1, STAT1, WNT3A, VAV3, YY1, MALT1, TLR4, MAP4K4, XPA, DEK, SFPQ, COL4A2, PIK3CD, NOS3, TLR3, GSE1, TACSTD2, TCF7, ACVR1, HNRNPU, NCAN, FSTL1, WNT4, IL12RB2, ZFPM2, SOX7, TP53INP1, CDKN2B, ENG, BAX, EEF2K, DAB2, JAK1, IGF1R, NAIP, TAP1, GATA3, SSX2IP, HNF4A, PSAP, FZD7, CRKL, SNCG, FGF7, BTG1, COPS5, UCP2, KIF1B, CYLD, DDAH1, CREB1, TNFSF11, HOXA7, FHIT, PATZ1, RAPGEF2, CDK1, DNMT1, PROX1, IMPDH2, IKBKB, PPP1CC, CXCL8, IGFBP5, NOX4, ACTB, PKD2, KLK10, COL5A1, CDKN2A, IL12A, SMAD4, HIF1A, AKT2, CTBP1, BMP7, CLDN1, MYC, BACH1, CCR1, IFNB1, EYA1, PAK4, HDAC6, PRKCZ, ARPC5, INPP5J, CEMIP2, ABCC2, ASF1B, IL1B, CDK2, CD24, FOXC1, MEN1, SMAD1, IFNAR1, SKP2, SPRY2, RB1, LEFTY2, GATA6, MMP24, SOX2, EPAS1, REL, NASP, PAX6, GLI3, SYK, NLRC5, PTEN, FGF8, SREBF1, AXIN2, SFRP2, IL13RA1, BCL2L2, NOTCH3, E2F1, CEBPB, CXCL10, PTPRF, FGFR3, RELA, LLGL1, PDLIM5, TGFB3, ELF4, SETDB1, POU5F1, KAT2B, NABP1, RUNX1, RAN, PAK1, MET, CEP83, PLAUR, CDC27, CYP2J2, TRIM8, LEFTY1, MXI1, SOCS3, YES1, LRP6, SOCS1, MDM2, KLB, CDH2, KLF2, RCOR1, ANXA1, TNFSF13, HOXD8, AKT1, PTPN2, FOXO4, CXCL5, EP300, SIAH1, YWHAZ, TGFB2, ABL2, EGF, DAXX, TICAM1, PKNOX1, ZBTB4, LIN7C, SPDEF, PAX8, PITX1, YBX1, RORA, DIRAS3, CLDN10, HMGB2, ADAM10, RAD23B, EIF4A2, CPT1A, FASLG, MFAP4, DNMT3A, ZFP42, HNRNPK, CLU, DYRK1A, TAX1BP1, TP73, SIRT2, MEOX2, SHC1, GCFC2, NTRK3, GPD1, E2F3, CACNA1C, PAK2

Column: mmc5.xlsx-TotalGO-Unnamed_118
Caption: Multimedia component 5
Genes (464): DNAJC27, ELOVL1, IRF7, ZEB1, SIRT2, ANK2, PSMD9, ARID1A, FOXO3, GRIA2, TRADD, SETD2, PRKCE, RET, NOTCH3, MALT1, TRIM24, POU5F1, RELA, HMGA2, KCMF1, KMT5A, MPL, CLOCK, PCK1, DDAH1, PRKAA1, TERF1, EDN1, PIK3CG, RORC, NRP2, RECK, SDC4, LTF, PDGFB, ITGB3, UBE2A, CSNK1A1, RAB11FIP1, IKBKB, NBN, RAB5B, NKX3-1, TNF, MEF2C, ARPC5, MAPK7, ADCY6, MARCKS, BNIP3L, SOX2, TAP1, PTK2, RAD23B, ABCG2, TNFSF13B, BMP2, KLF4, KRAS, BMP7, PURA, FGA, CARD11, ITGB1, HNRNPD, APAF1, PPP2R1B, HNRNPU, PHLPP1, TREM2, CCNB1, IFNB1, ZIC3, TP53, FOXM1, KRT5, CDC7, BRCA1, CCR6, FAF1, WNT4, SCO2, SOCS6, UBE2I, MEF2D, ITGA9, LDHA, IRF9, TP53INP1, LEF1, PTP4A1, SCARB1, KLF15, LGR4, KDM2B, ITGA5, KDR, LAMTOR5, NPAT, PAPPA, ACKR3, AURKB, HPGD, NAA10, H2AX, BCL6, PIK3R1, CDC27, SOCS2, NDST1, TFAP2A, JUN, IRF1, LPL, FMR1, LRP6, ATP4A, IL1B, ERBB2, EP300, FLOT1, FOXO4, YES1, E2F1, PTK2B, RNF2, CTNND1, TAF5L, UBE2N, MCM8, IKBKE, RBP2, DNMT3B, DOCK4, FBN1, PGR, PTP4A3, ABCC2, APC, ARL2, CAMK2G, SNX19, IGF1, RHOB, CDKN2A, PAK1, RPS7, ALCAM, HNRNPA3, CAV1, HPSE, ZBTB4, EZH2, EGLN3, GATA3, MAPK8, NOD2, CXCR2, MTUS1, ITGA6, MXD1, IFI27, HSPA1B, KCNH1, JUND, SRSF1, DRD1, NTRK2, CDH1, BCL2L1, ANGPTL4, PAX6, ARNT, CAPNS1, HSPA8, SYK, PTEN, CDC42, NCOR1, AKT1, FOXQ1, MITF, RXRA, CACNA1C, PAX8, DUSP10, JUNB, SIAH1, GNAI1, CXCL12, MYCN, TRPS1, TLR3, APOB, HDAC8, FGF7, CDKN1A, PKD1, HDAC1, NDRG2, ABL1, FUT8, FLOT2, DGUOK, MFN2, BMPR1A, CUL5, ACVR1C, AKT2, FOXP1, ATG4B, TYMS, ATM, IL33R, FZD5, RHOA, PAK2, ID1, REL, TP53BP2, SOX7, NR0B1, LEFTY1, LIF, IMPDH2, ERBB4, PIK3CA, FOXP3, BCL9, PRMT5, PTGS2, RPL11, NRAS, CDK3, ACTR2, HNF4G, DAB2, KDM6B, NEFL, DOCK7, SMAD2, PRDX6, MTOR, HIF3A, TBXA2R, IRF4, HMGB2, ETS2, GSTP1, SLITRK1, BCL2L10, ZNF217, SOX4, CHRM1, RAPGEF2, PTPRF, FOXA1, NTRK3, RB1, ZFYVE9, ULBP2, GRB2, GLI3, CPEB4, ERN1, ROBO1, ROCK1, DERL1, RHOC, SLC2A4, MAP4K4, CACNB2, TGFB2, PRKCD, MSH3, ZNRD2, SLC1A2, IRS1, CIT, IL12A, SOCS3, PIAS1, TWIST1, HOXB8, TNK2, SRC, EFNA3, EIF4G1, FZD7, RORA, NUMB, HIF1A, MMP3, HK2, APP, IQGAP1, MTA2, SMARCA4, BGLAP, SAP30L, RUNX2, SSRP1, KIDINS220, DLL1, MAP3K5, PRKACB, PTPN11, ANXA1, PROX1, HAS2, CDX2, TLR2, NR1H4, NF1, SRGAP2, CTNNB1, CD274, PTHLH, BCL11A, DEFB1, VEGFC, FZD6, IL13, RBL2, CCNE1, CYP2C8, CLCN3, EPAS1, LGALS9, KLF13, PLK1, GIT1, RAB13, MBNL3, ATG12, IGFBP2, EED, IL25, GPR137B, CEBPB, PDLIM7, COX18, BASP1, MCL1, FBXW7, NR4A3, MEN1, DLC1, CASP8, HDAC4, TRAK1, AKT3, ATF6, TGFBR2, ASZ1, SRF, PAK4, FOS, ATP5F1B, TCF3, DNMT3A, CCL20, BACE1, IL13RA1, AMOT, NCSTN, PLAG1, TICAM2, WNT3A, MMP9, SMAD1, PPP1R10, CPEB1, CREG1, ZFPM2, FASN, RAB18, GATA6, ITCH, VEGFA, HOXA1, ACVR1, GRSF1, KLHL5, YOD1, PROP1, CDH5, GNAI2, PATZ1, MYC, MCM2, INHBB, RCOR1, MTDH, MAP3K8, CALCR, ATG5, NTF3, FGB, ALPK2, PDGFRB, BID, MET, WASF3, SPAG9, TP63, POLD1, EGFR, SMURF1, MBNL2, GADD45A, BACH1, MAP3K14, PRKCZ, HSPB2, PRKD1, CASP3, ATF4, SOD1, EEF2K, MYADM, GJA1, ABCB11, NOTCH1, MAP3K7, BRAP, BCL2L11, RUNX3, NLRC5, GCM1, RASA1, S100B, STAT5B, THBS1, CREB1, ACLY, PRKDC, CXCL10, UCP2, ATG7, GSK3B, SMO, SKI, MAP2K1, ADAR, CDK4, PER1, POU4F2, FASTK, POSTN, ZFP36, KAT2B, RAC1, PIKFYVE, ADAM9, BMPR2, MEF2A, CAMK2D, LAMP1, SNCA, NR4A2, HRAS, IMPA1

Column: mmc5.xlsx-TotalGO-Unnamed_119
Caption: Multimedia component 5
Genes (459): HSF2, NLRC5, ITGB3, RAF1, FOXF2, AXL, AMFR, SDC1, DLC1, GNAI3, GSTP1, ATR, ETV1, MASTL, PBRM1, SCARB1, SETDB1, TLR7, TP63, MXI1, FLOT1, NR1H4, ELN, MAP3K7, VPS4B, TF, BCL2L10, KDM4A, RAB12, PIK3C2B, DAPK3, KDR, TBXT, CUL2, MYL9, SIRT2, SLC7A5, SOCS2, CLCN3, ISCU, PA2G4, ID1, CCNA2, SIVA1, CYBB, PAK1, ICAM1, RET, CPT1A, HDAC6, BMP7, JAK2, RRAS, NASP, DLL1, PITX1, CALCR, FZD5, IGF1R, MEN1, MGST2, SNCA, RABEP1, TNIP2, CSF1R, FGF2, PIK3CG, PIK3CD, PDGFB, PPARA, BGLAP, USP14, PTPN2, WT1, IL1B, PALD1, ATXN1, IGFBP2, RAB18, MMP14, CYP2C19, ERBB4, EIF4G1, ESR1, AKT2, SOX9, CLOCK, VAMP2, NEDD4L, CTNNB1, FGA, SMARCC1, WNT1, NTRK3, EIF2S3, ESRRA, CDK2, FGFR3, MSC, GNAI2, FGFRL1, COL3A1, ZFP36, SLC6A6, FGB, GATA6, TRAF7, BMP6, PLAG1, TGFA, BIRC5, POLR1H, GNAI1, AXIN2, THRB, TIMP2, VCAN, NOX4, PDGFRA, FLOT2, TICAM2, BCL6, PRKCZ, QKI, RPTOR, UBQLN1, MCM8, JAK1, TTK, EPAS1, BAX, DAB2, RHOA, USP13, DAXX, CKB, SMC1A, TGIF1, STAT1, SNAI2, DEFB1, ARID1A, PPARG, FOS, HRAS, PPIB, KDM5B, PICALM, PTGS2, SFPQ, STAT6, CCL5, TERT, LDLR, ARHGAP26, PRKCB, NCOR2, TFAP2A, BASP1, ADAR, HOXA1, BAP1, ATM, UCP2, SSRP1, CCNT1, HES1, FGF7, BRPF3, CREB1, PTK2, GPS1, CIT, MEF2C, RGS2, CDK4, NR0B1, REST, HAS2, TBC1D8B, BECN1, APAF1, SMAD7, RAP1B, SMO, TOPORS, GATA3, MYBL1, RTN4, CDH1, BID, PDCD4, INSIG1, ARL6IP5, MET, SUFU, ANG, CCNT2, TNF, CSF1, SRC, GCM1, PRDX1, IGF1, ID2, TNFAIP3, GPR85, HIF1AN, MAP3K14, LIN28A, ITGB1, SP1, STK4, MBD2, ARID3A, MAPK3, IL6R, CD68, E2F1, RHO, TP53, CEBPB, HIF1A, MALT1, MDM2, PRDM1, ATAD2, RHOB, ARHGEF2, CYC1, TXNIP, KCNH2, EED, NKX3-1, PDGFC, H2AX, RAPGEF2, SMAD1, LGR4, CACNB3, NKD1, DKK1, RAB5B, RUNX2, PCGF2, S100B, TP53INP1, TGFBR2, PTPN1, ANGPTL1, SOD1, HDAC2, ILK, SKI, PLAU, HSPA1B, DNAJA4, EGFR, SOX4, MED13, TRAF4, TNFRSF10B, WNT10A, NCKAP1, TERF1, SPP1, CBX4, LOXL4, PCBP2, ANLN, GADD45A, FGF8, PDGFRB, BMPR1B, FZD7, PRKCD, MAP4K3, EDN1, MLH1, CASP8, MITF, LEF1, EZH2, FOXG1, HSPA8, CD24, TNKS2, IL13, PIK3CA, TFF1, SMAD3, FOXP1, PRMT5, AKT1, MYO10, MECOM, PTPRO, APOE, FGFR2, PPP1R10, IL18, ABCC1, ABCB1, PPARGC1A, NOTCH1, TGFB2, CPEB1, PAX8, HMGB2, EGR2, LIMK1, RAC1, MAP2K1, BDNF, S100A9, CDKN2A, YES1, NTRK2, HNF4A, DOCK4, KIDINS220, SDC4, MT1M, DERL1, ABL2, BMPR1A, JUNB, HPSE, TP73, PTGER4, FAS, SECISBP2, NR4A3, EGF, NOS3, SLC7A6, ABL1, SLC11A2, RPS6KA4, KLF4, ACKR3, CDKN2B, TAB3, SMAD4, TREM2, CYLD, BCL2, CASP3, PGR, SPRED1, NRP2, KIF26B, CDKN1A, IGFBP5, ZEB2, MYLK, PRKAR1A, INPP5D, PTPN11, ALPK2, ERBB2, PALS1, YWHAG, HMGB1, SYK, CARM1, PAM, RASA1, RHOC, CCNL1, PTEN, HUWE1, PIAS1, CCDC88A, MAP3K8, CAMK2G, RBL2, MTOR, MAGI2, AKT3, MTA2, TCF4, PCK1, HOXD8, JAK3, MEIS1, WNT3A, MYO1D, NCOA1, EP300, PAK4, CCN1, SDCBP, IRF5, ATP4A, ARF4, NOTCH2, GABARAPL1, STK11, MECP2, CXCL12, FYRD1, CD40, IRS2, PHLPP1, RNASEL, KDM6B, NCSTN, CCNE2, DYRK1A, IMPDH1, PATZ1, CDC42, REL, PIM1, SPRED2, JUN, POSTN, ANXA1, XIAP, ATG12, TRADD, AMOT, KIT, VEGFA, SRSF11, PSMD9, AURKB, TFEB, HDAC4, EGLN3, TFRC, DOCK3, RAB11FIP1, PAK2, PSAP, PTTG1, TRAF2, CSNK1A1, YBX1, CTCF, MMP9, METTL3, RAB27A, MBNL2, EIF2S1, BCL2L11, APP, BMI1, DLL4, IL17A, HOXB5, FGFR1, RORA, PIK3C2A, NOTCH3, ROCK1, STAT3, FOXP3

Column: mmc5.xlsx-TotalGO-Unnamed_120
Caption: Multimedia component 5
Genes (464): CDK2, PTX3, HSPB2, CAV1, CCNT1, DLL1, VAV3, PIK3R1, ERCC2, ITGB1, RHOA, FMR1, CUL2, OXTR, NOTCH1, SMURF1, CARD11, ERBIN, TRAF6, MUC1, FGF8, MAP3K10, POU4F2, GREM1, APP, MCL1, PPP1R10, RB1, PROX1, KIDINS220, CCNB1, SPRED1, PRKAR1A, MITF, ATXN1, EXOSC2, AGO1, THBS1, AIP, EP300, PPP2R5E, UPF2, ANG, ICAM1, FBXO11, NCOR1, PIAS1, E2F1, EPAS1, TNFRSF12A, MFN2, RAP2A, TSG101, RAB13, STAT3, VEGFA, FOXO1, JUNB, EHD2, CDK1, PRKCD, PTPN1, KLK6, METTL3, ABL1, GRB2, MEIS1, PRKDC, GDF5, TAF9B, ERBB2, PIK3C2B, PTK2, TRAF2, NCAN, ESR2, EPHA2, CCR1, RAD21, TBPL1, BACH1, VDAC1, HOXC13, STK4, IMPDH1, P4HB, STK11, RAB10, RAF1, CD1C, SLC2A4, MTOR, ANK2, MAPK9, RAB18, TFEB, NTRK3, BMAL1, JARID2, SATB2, PCK1, SGPL1, ACTR2, FUT8, WNT10A, IKBKB, SCARB1, FOXA1, KLF15, NKX3-1, MAP2K3, PTP4A1, CSF1R, CBL, KLF2, NOS3, MMP1, MAPK8, MEOX2, HOXB7, UGT2B15, HMGB1, CTHRC1, CYLD, PRKG1, SPP1, FLOT1, ARID3A, FGA, SIRT2, ILK, HDAC8, POU5F1, MECOM, MAP4K4, CTNNB1, UBE2I, IRS2, MYO1D, NR4A2, MBD2, IFNB1, MDM2, SMC1A, GATA6, RBP2, PLAU, PSME3, PAK1, ARHGEF19, TP73, PER1, ATG4C, TUSC2, CLDN1, BMPR2, BCL10, STAT1, IQGAP1, REL, ISCU, RAP1B, EIF4A2, LEFTY2, PGR, ITGA5, CARM1, TP53INP1, EZH2, MYC, SAP30L, FZD5, HNRNPK, TGFB3, ALOX5, DNM1L, RAC1, TIMP2, FOS, KDR, RPTOR, CHRM1, BMPR1A, LGR4, SRF, SSRP1, POSTN, JAK1, CXCL8, ID2, SMARCD1, MAPK3, HDAC4, NTRK2, APAF1, ZAP70, SIRPA, CCNE1, FASLG, JAG1, IL12A, PLK1, TIMP3, WWP1, TCF21, RAX, PCNA, WASF3, ADAM9, PDGFB, ACTG1, CKB, IKBKE, BRCA2, BCL2L2, LNX2, SEC24D, CLU, DKK1, DOCK5, MTDH, PDGFRA, RASGRP1, BAX, PALS1, LIN28B, ZNF217, BMI1, CCND2, DLL4, DKK2, ANXA2, TRAK1, IL6, PTK2B, IL1B, PRDM1, IL10, TNFSF13, TLR7, SMAD7, PAK4, ATG4B, SET, PRKCZ, IRF4, FOXF2, MYL9, HNRNPD, DGUOK, ARL6IP5, ANXA1, TLR4, YBX1, AMOT, SLC2A1, DOCK7, PICALM, UBE2C, LIN28A, ARF4, MRE11, HSPA8, SFRP2, NR4A3, SYT1, NR1H4, AKT2, EGFR, RAB27A, UBQLN1, GRSF1, TAB2, KLB, WT1, LHCGR, CCNL1, H2AX, MAGEA2, WNT4, CXCR2, UCP2, SNCA, CDC25A, BRCA1, SETD2, TNIP2, MGMT, SRGAP2, RUNX1, ETV1, DNMT1, HDAC2, CPEB4, ASF1B, FGB, PATZ1, TP53, DAB2, MSH3, NR2E1, ZEB1, DMD, NRP2, MMP16, MEF2C, HNF4A, PAX8, ZFP36, SUZ12, BDNF, LRP1, SERPINB5, WNT7A, TGFBR1, MMP9, TOMM20, IRF5, RASSF5, CRTC1, DVL1, FOXP3, AR, COL4A2, CCNA1, DOCK3, CREB1, NOX4, JAK3, LIMK1, FKBP1B, SIAH1, BCL2, BTK, SLC6A4, CXCR4, COPS8, MAP2K1, HIF1A, KIT, BMP2, CCR6, EPHA5, HNRNPU, REPIN1, YY1, SLC7A5, ITCH, PTPRF, CD151, ACKR3, MAP3K5, RNASEL, CAB39, NLRC5, IGF1, TAB3, PTGER4, NR0B1, GRB10, ARID4B, RHOC, EED, TET2, CCND3, PIK3CG, SOD1, SMAD2, TF, RAB5A, TNFSF11, MMP3, CD24, FAM135A, RELA, PTCH1, MTSS1, PTTG1, CCL20, XRCC5, ARHGEF2, NEDD4L, MT-CO2, ZFPM2, PTEN, MTA1, KLF6, WNT3A, AXL, PIK3CA, SAMHD1, PPARGC1A, HIF1AN, SHC1, SH2B1, MMP24, S1PR1, GNAI2, PDGFRB, AXIN2, SEMA4D, SYCP1, ROCK1, PURA, BTG2, FOXC1, IGFBP5, KCMF1, ARHGAP26, SNAI3, COL1A2, DLC1, CASP3, RUNX2, FBXW7, NTF3, CDH2, STX16, HRAS, SP1, YWHAG, TERT, CCL5, NPAT, ESRRA, MET, PLAG1, TCF3, RAB5B, TCF12, TET1, NF1, SCO2, CCNA2, SOX2, PITX1, ACVR1, BCL6, PPM1K, RAD50, MAP3K8, NCOA1, SOD2, PRKCE, AKT1, RAB12, MSH6, RAB23, PAX6, PDCD4, BRAP, PPARA, HELLS, DAPK2, DHFR, PROP1, CDC42, CD274, IRAK1, ADAMTS9, ENG, MSC, CLTC, SMAD4

Column: mmc5.xlsx-TotalGO-Unnamed_121
Caption: Multimedia component 5
Genes (448): LEFTY1, GREM1, GAS1, PPARGC1A, PPP1R10, IRF1, ARL6IP5, CCNA2, BBC3, GSTP1, TNFRSF12A, FGG, JAZF1, SPRED1, PBX2, ATR, MMP1, HOXB8, H2AX, BID, MEF2D, WNT1, PAX6, SIAH1, MASTL, EN2, PPARA, SAMHD1, BCL2L2, CDK2, BMP7, AR, SCARB1, NOB1, ITGB3, QKI, E2F1, SPHK1, RUNX3, PAK1, MEF2A, XRCC5, GSK3B, TAB2, SMAD5, E2F3, NOTCH3, NODAL, TNIP2, CTNNB1, MACC1, TRIM11, EFNA3, ATF3, TLR2, GNAI2, ITGA6, VAMP2, KLB, MYCN, DR1, BRD7, JAK1, ILK, MEF2C, BRCA1, CDKN1A, HOXA10, RASSF1, BNIP3, CNR1, POU5F1, HMGA2, DET1, IL18, IL6, ADCY6, LRP1, EGLN3, BCL9, WNT10A, TP53, TGM2, ELMO2, SDC1, HES1, KCNN4, NDST1, COL1A2, CCNT2, VHL, GJA1, CDH1, CXCR4, PTPN11, IL34, PTPN1, SLC6A4, RNF123, NFATC3, PDGFRA, CPT1A, LGR4, ITGA5, BMP6, WT1, CXCL8, WWP1, PCBP2, SPAG9, CCR1, HAS2, HMGB1, MTOR, PLXNC1, ABCB1, PIK3CG, GRM4, LLGL1, WNT7A, PKD2, NOTCH1, IL17A, RAD21, MYO10, LIMK1, PTEN, FBN1, FCGR2B, BMPR1A, TGFA, MYO1D, PTK2B, HIPK3, CA2, TNFRSF10B, ADAM10, HDAC6, HPSE, GALNT7, NCOR1, NCKAP1, CPEB4, MITF, ERBB3, ABCC1, RELA, ATAD2, SDC4, TAF10, PIK3R1, RGS2, VEGFA, TSG101, CTBP1, IGF2, DAB2, SHC1, RASGRP1, FANCA, GLI3, CXCL12, NPAT, VIM, JUNB, JUND, MECOM, NMI, COL3A1, TGFB2, PTPRD, FAF1, FGB, BUB1, KDM4A, CDC42, RARB, TRIM24, SERPINB5, DOCK7, SOCS6, NEDD4L, PAM, POR, NR5A2, SMAD4, ROBO1, ATP4A, FOXE1, PDIA3, MRPS27, CBX4, STK4, TERT, CSF1, FMOD, POU4F2, PGR, EHD2, BTK, ROCK1, FOXA1, LDOC1, MUC1, PTK2, CCN2, NR1H3, ERN1, HLA-G, CDK1, BMPR2, AKT1, KAT2B, CHRM1, SOD1, CCNB1, BECN1, TERF1, HIF1AN, CEBPB, SRF, LRP6, NFIB, CRTC1, MSH3, TF, PRKCE, GNAI1, RAF1, SEC24D, TGFBR2, NFIA, DOCK1, SMC1A, CD276, RBL2, G6PC1, PCNA, HOXD8, CD40, FGF8, IL12RB2, PTPN2, EGFR, PADI2, E2F2, IL33R, CDC40, GDNF, CSF1R, RECK, CXCL10, P4HB, IKBKB, PTCH1, FBXO31, ENG, KIF23, PAK2, INHBB, RASSF2, TBC1D14, PPP2R2A, BCL2L11, PDCD10, STIM1, MAP3K14, APOE, TNFAIP3, EP300, CCNL1, BMPR1B, EED, UBE2C, GPM6B, SFRP2, LIF, BCL10, RNASEL, ABL1, MEN1, KIF26B, JAK2, KLF4, PRKCD, HDAC1, PAK4, SEMA4D, LAMP1, FGFR2, CPEB2, EEF2K, SYK, CERS2, TNKS2, EYA1, CPEB3, ULK1, TNFRSF11A, ANXA2, ACTB, CARM1, MSH6, IFT88, LEF1, TFRC, MAP3K7, ESR1, KDM6B, SMAD3, MSH2, DUSP1, GCFC2, NEFL, ADAR, SNCA, AURKB, FOSL1, PRKCZ, GLUL, TAF9B, DGUOK, ELOVL1, LRIG1, PROX1, CYLD, IL12A, LOXL2, SNAP25, SOX2, JAK3, IL10, FGA, MMP16, PIK3CA, JUN, PAPPA, ZNRF3, STK40, HMGB2, CCNT1, MXD1, GIT1, OTUD7B, ASF1B, ATF4, CD226, FUT8, RAB14, TLR4, ARID1A, IGF1, MCAM, PDGFB, NF1, MAFB, DPYD, BTG1, EIF4E, MAPK3, IMPDH2, CCR6, TP73, CBL, RB1, RAB18, MAP2K1, NR1H4, PIAS1, APP, SLC11A2, HDAC9, CACNA1C, APC, MAGI2, TYMS, SRSF1, BNIP3L, CCND2, MMP9, SDCBP, MT-CO2, EPAS1, MECP2, MEOX2, HRAS, RPS7, PRKCH, PRKAA1, HNRNPD, CAPNS1, NBN, YY1, DAXX, GABARAPL1, DNMT3A, RHOA, BMP2, MAP2K7, ERBB2, GATA3, MYC, DICER1, FOXO3, SSRP1, BCL2L10, STAT5B, CASP8AP2, FZD5, SFPQ, BCL6, FOXP1, VEGFC, KLF2, SRR, GATA6, HTR2C, CROT, STAT1, ATM, DKK1, SRC, FOXC1, IFNGR1, TRAF6, DDIT4, DTL, DLL1, USP13, IDH1, CLTC, PICALM, PLK1, NR4A3, SMAD2, ANXA1, NOX4, METTL3, PAX8, TCF12, AGTR1, REST, SP1, FGF7, PIM3, TP63, RORC, SNCG
